Paper: PMC12597994
Source: Rummagene, which extracts columns of genes from supplementary tables. Genes are given as human symbols even where the study used another organism, and not in the table's order.

Column: fphar-16-1644541.nxml-TABLE_4-Gene_symbol
Genes (5): AKT1 ALB IL6 TNF TP53
